Paper: PMC8225434
Gene lists read by software from the paper's tables and supplementary files (Rummagene). Names were converted to human gene symbols, whatever the organism studied; row order is not kept.

Column: 5583029.f1.docx-0-Gene
Caption: Supplementary Table S1 and S2: the primer and oligonucleotide sequences. Supplementary Table S3: the prediction for target mRNAs of miR-876-5p using starBase v2.0  Click here for additional data file
Genes (10): MBNL1 DNAJB4 PAX6 PDZD2 SRGAP1 GNG7 AGO1 MITF ZDHHC5 GRHL1

Column: 5583029.f1.docx-2-geneID; 5583029.f1.docx-2-geneName
Caption: Supplementary Table S1 and S2: the primer and oligonucleotide sequences. Supplementary Table S3: the prediction for target mRNAs of miR-876-5p using starBase v2.0  Click here for additional data file
Genes (48): JAZF1 ONECUT2 SEPHS1 CBFA2T3 FBXO3 MAP3K20 JARID2 TGFBR1 ANKH SOCS4 EME1 GRHL1 PDZD2 MITF KPNA6 DNAJB4 GPR63 ZNF322 PPP1CB TBC1D4 LYRM7 HNRNPU WNT5A WAC ZDHHC5 SRGAP1 SP2 PAX6 NAP1L1 SEC62 NEMP1 PARG SPPL3 DBN1 BICD2 ZDHHC21 AGO1 MEF2C RAB18 ARFIP1 MBNL1 KIF13B SSR2 PALLD GNG7 PTPRA DNAJC27 NPTN
